Paper: PMC11905145
Source: Rummagene, which extracts columns of genes from supplementary tables. Genes are given as human symbols even where the study used another organism, and not in the table's order.

Column: thnov15p3655s1.pdf-1-Entry
Genes (25): S100A8 F12 TLN1 VCL C4BPB C1QB APOB LDHB ALDOA LDHA CFL1 ENO1 C4BPA FGG MSN SERPINA1 GSN FGB C1QA LBP F11 FN1 PROS1 PGK1 PCYOX1

Column: thnov15p3655s1.pdf-2-FGB
Genes (6): LBP FGG S100A8 FN1 SERPINA1 FTL
